Source: Rummagene, which extracts columns of genes from supplementary tables. Genes are given as human symbols even where the study used another organism, and not in the table's order.

Genes (15): ESR1, CASP3, PTGS2, PPARG, AKT1, MAPK3, PIK3CA, TNF, HSP90AA1, ERBB2, JUN, MMP9, STAT3, MTOR, EGFR
Column: pharmaceuticals-18-00823.nxml-Table_2-Protein_Name

Genes (14): PARP1, GSK3B, EP300, CDK4, MAPK1, ICAM1, FGF2, IL2, HRAS, AR, ACE, KDR, MAPK14, ABL1
Column: pharmaceuticals-18-00823.nxml-Table_2-Protein_Name_1

Paper: PMC12196413
